Paper: PMC11425820 (part 1 of 4)
Source: Rummagene, which extracts columns of genes from supplementary tables. Genes are given as human symbols even where the study used another organism, and not in the table's order.

Column: ao4c05039_si_001.pdf-0-Gene_names
Genes (87): DPM3, RENBP, DGLUCY, PCK2, HM13, TSC1, NEBL, IER3IP1, CES2, ACSF3, HEPACAM, WDR20, DNA2, KAT8, CAMK1, ATE1, SIRT1, NUDT3, SNPH, SIN3B, FHIP2B, NIPA1, DGKE, CDCA3, GABBR1, SCRN2, CHD2, RCN3, ICAM5, IL1RAPL1, SIGMAR1, NRXN1, SYNRG, DPP10, EPN2, PARG, CA14, EEF2K, SULF1, NRM, STK11IP, ABL1, CNTNAP1, PRRT2, UQCRQ, CPQ, MMAA, AHNAK2, ESYT2, MT-ND2, ADGRG2, GPRIN1, ABCA8, RMND1, ANAPC2, UQCR10, RCAN1, IFI30, GPAA1, SLC25A25, CLYBL, DNER, PPIC, INTS6L, CRHBP, SDSL, LGALS1, PRODH, OAF, CD74, EPDR1, NRXN2, SLC27A2, BRAT1, DCHS1, HSCB, IFRD1, PAG1, MRPL33, LIMD1, BORCS6, HSD11B2, CTSH, REEP6, PEX11B, HPCAL4, CMC1

Column: ao4c05039_si_001.pdf-1-YIF1B
Genes (89): FBLN2, KDELR2, DPAGT1, VPS39, CLCC1, RHBDD3, ACAD11, TRAM1, NME4, MSRA, EXTL3, EIPR1, ATP5IF1, HDHD5, NT5C3A, DLG4, NCSTN, MTMR9, PRPH, WDR46, TNFRSF10B, HS1BP3, ENDOG, ARSK, ELOVL5, BAX, GSN, BDH1, OXNAD1, L3MBTL3, NUBPL, HINT2, GTPBP3, KLHL14, P3H3, SERPINB9, UTF1, PLCH1, APBA1, MRPL55, SLC25A46, THSD4, POLG, H1-0, OSTM1, PTPMT1, SCRN3, SLC12A4, ARHGAP23, TJP3, MTO1, NUP58, DES, USP36, ITSN2, NDUFB1, TRH, CASKIN1, PIP4P1, CASTOR2, PDLIM4, SPATA20, CD63, CLVS1, KALRN, CERS1, GDPD2, COX7A2L, DDX51, EPS15L1, POMK, TMEM94, EXT2, PAAF1, MRPL47, WDR81, MT-ND5, DTD1, CAMKV, MPP7, BCAM, HPD, OGDHL, ATP2B3, CLCN7, MECR, CRYZL1, ALG12, TP53I11

Column: ao4c05039_si_001.pdf-2-LNPEP
Genes (93): STON2, TSPO, CTSB, SLC9A6, WASHC3, CTSD, NDUFS7, VMA22, LACTB2, JMJD7, ADA, PIP4P2, PIK3CA, ITGA7, NF2, TIMP3, D2HGDH, PCDHA4, GLB1, MRPS11, TGFBI, MYO6, CCDC90B, RNASET2, ODR4, TM7SF2, RNF167, CDK5RAP1, TSPAN6, MPP1, SUCLA2, ARB2A, GALNS, ETFA, ERGIC1, HARS2, PEX5, COX6B1, TAP2, RABL3, ECEL1, AP3S1, BCS1L, CACTIN, MAOA, CHDH, MMGT1, TMEM115, MED24, CNPY2, LAGE3, KDSR, SLC39A6, TPPP, RSPRY1, KCTD21, AHCTF1, SIPA1L1, NDUFS8, RHOT2, SLIT2, TMEM201, PPOX, SYT11, PARVA, ETHE1, BEND3, NAA10, PEX3, MIPEP, TBC1D9B, MAPK7, PIGU, ACTN3, TRMT2A, P4HTM, SPTLC2, FDXR, SPG21, AHCYL2, PLIN2, GUCY1A2, SELENON, NOL3, ACOX3, VTN, GUF1, EFR3B, SNAPIN, STK10, CPNE8, PPP1R12C, SLC27A3

Column: ao4c05039_si_001.pdf-3-NLGN2
Genes (91): ADAMTS3, ARL10, ITGA5, TMEM9, MOSPD2, OCLN, TMEM132A, LIPA, RWDD1, NOC2L, ABCC1, NAP1L5, CMSS1, GPSM1, CAPS, ZNF687, ABHD12, COQ3, MTRES1, DNAJC16, TWNK, PLSCR1, TECR, PRUNE2, TRIOBP, HIBADH, MIEN1, CARS2, UQCC1, CTSA, EMD, ENPP1, SHMT2, ARFRP1, KATNB1, PRAF2, SLC25A15, DIAPH2, CCDC97, CDIPT, SALL3, NDUFB8, EPHA5, UBAC1, ACTN4, TMEM106B, OTUD7B, M6PR, TOMM5, RIMS4, ATP8A2, DOP1B, FREM2, ISCA2, MANBA, MBLAC2, NDUFS4, SPIRE1, FCSK, SLC75A1, SLC1A3, IGFBPL1, NEMF, HTRA2, LYRM7, VPS13D, CCDC91, NDUFB7, PCBD1, GLS2, ASNS, ZBTB3, SMAP2, GRAMD1A, GPR107, INTS10, GOLGA4, SYNM, DCUN1D3, ANO6, DDX28, CRADD, CRYM, UQCRH, JARID2, C12orf43, ZNF483, XPR1, DGKA, CREB1, LHPP

Column: ao4c05039_si_001.pdf-4-APOB
Genes (91): SUPV3L1, CEP43, UFL1, EXD2, ABHD11, CTDSPL2, LANCL1, DDRGK1, PLEKHM2, PLGRKT, MT-CO1, GLE1, NDUFA2, DIABLO, AARS2, MT-CO2, TIMM8A, NDUFA13, POFUT2, POGLUT1, RNF41, RAB19, SCD5, NPTXR, EDEM3, MCFD2, RIC8B, RABGAP1L, SLC16A2, COXFA4, UBAC2, GBA1, PDSS2, ARMC10, IKBIP, TOMM6, NRCAM, MON1B, CMC2, BORCS5, AGAP3, ABCB6, FOXRED1, C2CD5, SHFL, NHERF2, COQ8A, MACROD1, XTBD1, TENM1, ZNF219, LACTB, LPL, TIMM22, MCCC1, CELF3, NDUFS5, MAGI3, BAZ1B, MPDU1, TOMM20, MED30, EFNB3, MPP2, NDUFS2, GRIP1, PHF10, CLTCL1, DHRS11, MOXD1, IDO1, GPX7, ADSS1, COX7C, LEMD2, SOSTDC1, SMIM20, MAOB, CNTN2, BICD1, KIF14, GET1, IMP3, GGA2, ALG11, SLC25A4, WASHC5, NSMCE1, STX4, ATPAF2, MAVS

Column: ao4c05039_si_001.pdf-5-SRBD1
Genes (91): APOOL, RUSF1, THG1L, GTPBP10, CHGA, NBAS, WDHD1, FAM169A, RCOR3, YBEY, EML2, UQCRB, MRPS34, MRPL35, ERP29, VWA8, PRKCG, WASHC2C, RAB39B, NKRF, TMEM33, GBA2, RBM15B, RABEP1, PIGK, PDK1, MTIF2, SEPHS2, DPM1, DNASE2, MRPS30, CHMP1A, ENDOD1, DYNC1I1, CYCS, RAB4B, TMT1A, MICU2, SELENOW, GDAP2, MTX3, ACYP2, HABP4, NDUFB5, NENF, COX6C, PHYHIP, DHTKD1, MTOR, MBD1, MUC19, RAB9B, PMEL, AGPAT1, FAM114A1, BCL2L13, ALDH5A1, SOD2, TASOR, C8orf33, GRB7, SUN1, MRPL22, EPHA1, CNOT10, WDR26, UQCRC1, EPHX2, TIMP2, FIS1, RILPL1, PIK3R4, PISD, NDC1, FBXO41, VPS37C, RBM33, ADCY2, CRELD2, PRMT7, DDX10, NDUFB9, SCAMP3, MMP14, SNTA1, ZFPL1, CLSTN3, DMTN, MFAP2, NDUFA9, PNPLA8

Column: ao4c05039_si_001.pdf-6-ATP2B4
Genes (93): TRIM56, HAX1, PI4K2A, HTATSF1, RETREG2, EMC8, TCF7L1, AK3, KDELR1, TBCEL, TLCD1, CPVL, DNMT3B, AGK, ARHGAP4, CHST14, PDE3A, ALS2, NID1, PDLIM3, ALG2, MOCS3, COMMD2, NDUFS1, ADGRL1, TXNDC17, PTGIS, SELENOM, MRPL2, ERGIC2, KIAA0319L, LCK, TMX4, CPNE5, TAX1BP3, ALDH2, NFKB2, POFUT1, COX7A2, ATP6V0C, SURF4, GNA11, ZNF521, DEGS1, RPTOR, AP1S1, PPP1R9A, MRPL1, LSR, BUD13, SLC4A10, SMPD3, GOLGA5, FAM20B, NR2C2AP, PRDX4, NOC3L, DCXR, ROGDI, PTPN5, PHIP, MVP, RAB6A, GNAI1, FKBP10, LPCAT3, ABCC4, SLC7A3, INPPL1, GGA1, NDUFS3, EPM2AIP1, USP13, RIMS1, ADAP1, TRIM22, CES1, NDUFS6, FABP1, NIBAN1, TMEM205, PODXL, DNAJC11, DUS3L, IKBKG, MSTO1, SRPX, MICU1, CLCN4, SPNS1, NDUFA12, OPA3, CBX8

Column: ao4c05039_si_001.pdf-7-GADD45GIP1
Genes (91): UBXN2B, PAN2, NDUFA7, CBLL1, SEC11A, SARAF, GPD1L, PRDM14, PYGM, ARMCX1, GRN, MRPL41, ASS1, RIOX1, PPFIA3, DHX16, IDH3A, RMDN3, RAB33B, MROH1, OSBPL6, TAPBP, TIMM10B, PDP1, GNA12, WDR13, MRPL38, BNIP1, PHYH, FKBP8, LINGO1, EARS2, ZYG11B, FSD1L, MRPL9, VPS11, SCML2, OS9, HEXB, PALM3, PHKB, UTP18, FXYD6, STT3B, ALDH1L1, MTX1, MLEC, ETFB, TOR3A, TH, MAP6, NT5C, C8orf82, GOLM2, ABHD14B, ANKLE2, BGN, NUP210, FKBP7, MRPS14, ARHGEF16, ABT1, CPT1A, NDUFB6, LMAN2L, ALG9, RRAGC, PYCR1, SUFU, AK5, NDUFAF3, NUP85, WDR55, STT3A, PDCD11, EXOC8, GALE, ERLIN2, PDE6D, HSPG2, SPINDOC, SH3KBP1, PIK3R2, FBP1, MIS12, NAXE, BRD7, ARHGEF12, C2CD2, HAUS4, GORASP1

Column: ao4c05039_si_001.pdf-8-AGMAT
Genes (90): ADAMTSL1, NAV2, BSCL2, HAGH, NUP43, OPTN, DIP2C, FARP2, HECTD3, PI15, ARIH2, PEX1, FMNL2, LAMP2, NUP107, TOLLIP, COMMD4, EMILIN1, CRTAP, RANBP6, SURF1, PITPNM1, MOGS, MRPS25, THY1, ACAD10, URB1, PPFIA2, NECAP1, MTRF1, LAMP1, TOR1AIP2, COA4, JAGN1, MIA3, C1orf50, HIP1R, ARMC8, RAB8B, IMP4, ATG101, STX6, TOMM22, PPP3CA, RAP2C, NEK6, HPCAL1, TOMM7, ATP11C, TRAP1, TRAPPC10, PXDN, SCFD2, PARD6B, SHOC2, SEMA3C, ABCD3, MT-ND4, BPNT2, AAAS, LRIG1, TMLHE, ARFGAP3, KHDRBS3, ZMYM3, TMED5, FBLL1, ALAD, AK2, DDI2, PLOD2, TMEM245, NCAM2, MRPL30, LPCAT2, DOCK6, TXNDC12, MAN1B1, ALDH6A1, SLC1A5, BPHL, NAT10, CDS2, VMP1, TES, NUP214, TMED1, EMC2, CRIP2, REEP1

Column: ao4c05039_si_001.pdf-9-PRMT2
Genes (92): UGGT1, NUCB1, DHODH, ATPAF1, P3H1, CSRP1, RER1, NDUFA8, CHID1, LMF2, RRP1, FERRY3, ACP2, P4HA1, HSPB1, DYSF, SLC25A11, GSDME, FKBP9, PLOD3, MRPL18, UBE2V2, FDX1, PTBP3, TMEM209, SFXN2, PPT1, SLC39A7, WARS2, GNS, PNPLA6, BOLA3, ZNRF2, CYP2S1, PRSS23, ASCC2, SH3GL2, UAP1L1, MAGT1, RAB17, SRCIN1, CERS6, DLG5, NFASC, PLCXD3, IGF2R, PDE2A, SLC30A9, COL4A6, CYB5R1, MRPL17, PLA2G15, PCSK1, SCARB2, OXSR1, CTH, NGDN, RCL1, CHTF8, PBLD, ZW10, FBLN5, NRBF2, UBL7, RBM5, GNG2, MRPL23, PCCB, TENM2, PHAX, LCLAT1, STK32C, ASAH1, CDCA2, ATP8A1, LGI1, IFT20, KIAA2013, PCSK1N, MKI67, DAD1, OLFM1, DCUN1D5, SEC22B, MTG1, ITPR2, TIMM23, GATC, WDR62, CPNE4, SGSH, NDUFV2

Column: ao4c05039_si_001.pdf-10-SIGIRR
Genes (89): LYPLA1, WASL, GMIP, STXBP3, RABGGTA, SLC7A1, NDUFAF2, DDX50, ACOT9, SENP8, SLC17A6, C1QTNF4, TIMM10, RRP12, ATP2B2, NDUFAF4, MLYCD, TMEM167A, NAPB, WIPF3, ABRAXAS1, HSD17B4, COG4, PML, NOL10, CCNL1, NUP155, SERPINB6, PICK1, SLMAP, GSTK1, MRPS16, CAND2, CLPB, EXOC3, CAMK2A, POLA2, CERS4, GOLGA2, DNAJC3, SV2B, CDK5RAP3, MAN2B1, TSC2, MPDZ, CIP2A, SPG7, RAB4A, METTL26, SLK, PRRC2B, CNKSR2, CROT, PDCD4, H6PD, PHYHIPL, LMCD1, GAS7, WDR7, PCDHGB4, TRUB1, GCHFR, RFT1, DCAF11, SLC2A8, STXBP2, GALNT1, TGS1, COL6A1, DNMT3A, COA6, SCAMP4, TTC19, ATCAY, SQOR, WDR54, MYO1C, ACTR3B, QTRT2, USP28, HPDL, BRSK2, AKAP9, PRPF39, POLD3, RAB7A, DOP1A, GTPBP6, HSPA4L

Column: ao4c05039_si_001.pdf-11-RPN2
Genes (91): ZMYM4, PTPN9, BLOC1S1, B2M, RAI14, TBK1, NGEF, THNSL1, UTP3, LYZ, KIF22, HDAC4, TOR2A, POLI, MCM3AP, SFXN1, CPT2, STK3, AUP1, KDM5B, FAM177A1, SMPDL3B, KIFAP3, PDPR, SCCPDH, ASH2L, STX5, MCEE, PDS5B, FYN, RTL1, TMEM65, HSPA9, TARS2, MED22, PRKCSH, CSK, EPB41L5, MRPS21, ITGA2, WRN, DNTTIP2, PDIA4, BPTF, ACOT13, TST, HADHB, SEC63, CIAO2A, SLC35B2, TIMM17B, FNBP1, TMEM263, COQ8B, MTDH, GAB1, MCAT, ADAM9, PCYOX1L, MTFR1L, EML1, ATM, MRPL37, PSAT1, BPGM, NUP35, DDX55, BRD1, NF1, SFXN5, CHCHD1, SPOUT1, CC2D1A, SBF1, SORL1, MINPP1, GANAB, PCP4, UBE2F, NDRG4, ZNF428, CTNNBIP1, LONP1, CCDC80, UBR5, DARS2, CDK16, FAM91A1, MRPL40, MTMR12, LEMD3

Column: ao4c05039_si_001.pdf-12-TOM1
Genes (89): OPLAH, CRAT, ARAF, MGAT1, PRNP, RAB5A, GOSR2, FNBP4, VPS33B, COLGALT1, NOP56, NAGA, MRPL13, BCHE, ATL1, SARS2, RMDN1, NEDD4L, USP32, PPM1E, GCAT, ACBD5, PDK3, STX17, PTPN6, PSPH, MRPS33, FKBP1B, BYSL, MRPL46, MRPL11, NDUFAF7, TOMM40, LGALS3BP, PRKCI, SERPINB1, MTMR14, ARHGAP21, TBC1D23, PLCB1, SDAD1, CEP170B, PIGT, SLAIN2, SULF2, SYN3, PDHX, VRTN, B4GAT1, SELENBP1, SFXN3, NDUFA3, OSBPL8, RAB13, HEATR1, CDC42BPA, B3GALT6, ERO1A, EWSR1, PRSS56, RASA3, DCAKD, IDH3B, OLFML3, WDR37, NOL8, CPPED1, PIPOX, NDUFB4, LPCAT1, WDR11, RSL24D1, DAAM1, GNE, EPHX1, LRP1, STOML2, COX20, COG8, CDKAL1, AMDHD2, PLRG1, MACROD2, DMD, CCDC22, RRAS2, TTF1, MED20, XXYLT1

Column: ao4c05039_si_001.pdf-13-FKBP2
Genes (94): L2HGDH, HS2ST1, HEXA, GABRB3, USP4, GDAP1, MAN2B2, RNF181, UBP1, ASL, TPST2, CRISPLD1, RNF214, EMC3, LRRC20, TMEM126A, CHMP4A, FGD4, QTRT1, UIMC1, TOMM40L, CPD, NOS1AP, UBE2H, SSBP1, METTL14, NEK9, B3GAT3, CZIB, MADD, RNF123, ROBO1, NDUFB3, NUP205, YES1, RAB5C, ARMCX2, ARMH3, MRPS31, TDRKH, RAB31, EPHB4, SPRYD4, NIPSNAP1, COL18A1, PRDX5, HMGCL, RBM47, CBARP, PTPRS, TATDN1, NME3, TENM3, SDHB, NTRK2, CCDC43, DAPK1, GFM2, MBOAT7, ARL15, BAZ2A, PLXNA3, NDRG1, DMBT1, DCC, GPAT4, PSAP, MRPS35, DNAJA3, DDX19B, DOCK11, NDUFV1, GIGYF1, HK1, SDHC, TMEM68, RFLNB, ROCK2, EXOC5, CLCN5, PTPRO, PLCL2, KIF3A, TRIT1, UBE4A, TMEM126B, ACAT1, NDUFA5, TTC28, NUP160, RUFY2, GINS1, LRATD2, NFXL1

Column: ao4c05039_si_001.pdf-14-LRRC1
Genes (93): PRKCD, LRRC4B, FAF1, SYNE2, LAMTOR2, STMN4, SQSTM1, SLC8A2, ACADSB, ADPGK, PPP1R21, DHRS7, COG7, PNPT1, ECI2, HACL1, CTSC, ZNF646, DNAJC10, ZNF24, PPM1L, NUP93, CLGN, RABEPK, HNMT, CDCA7L, POLR1E, QRSL1, NQO2, RGMA, DHX37, RAB24, INTS1, ZDHHC13, YIPF3, LSM7, RGS7, MIA2, CAMK1D, CEBPZ, NDUFA10, EFR3A, NDUFAF1, PXMP2, ELAVL3, ATP6V0A1, MTHFR, TIMM13, ATP13A1, RTN4, ORC5, H1-10, PIAS4, KPNA1, NARS2, LENG8, ACAD8, DLG2, AP3M2, VCAM1, RRP7A, LAMA5, TBC1D5, MAD1L1, PRKCZ, LSG1, ARHGEF1, EPPK1, EP400, PHF14, RMC1, VAT1, ARHGEF40, BLOC1S3, TBC1D13, IST1, SORT1, STK11, PHGDH, C2orf69, HMGN4, EPS8L2, PALS1, RBMXL1, IGSF1, PVR, GALK1, AVL9, PYCARD, MAP4, MPV17, POLR3C, SAMHD1

Column: ao4c05039_si_001.pdf-15-STX7
Genes (91): EDIL3, EI24, COG1, CGNL1, GGA3, COQ5, SPOCK1, PPFIBP1, POLE, POGZ, STIM1, ERLIN1, OTULIN, SAT2, NUP98, GCDH, PCIF1, SLC41A3, PHB2, ERP44, ZC3H18, ERI3, MAP2K7, IFIT5, TOM1L2, CDC42EP4, IRGQ, TMTC3, SUCLG1, REPS1, COL6A3, ATP11A, RDH11, SYNJ1, MUC2, MRPS5, EEA1, ARSB, NOP9, TEX264, CGN, IMPACT, BAG5, ERAP1, PTPRF, TIMM44, CBR4, SLC6A17, CELSR2, RTN3, AVEN, C19orf25, DR1, MYBBP1A, LPCAT4, CCDC134, RALA, FLAD1, DHRS7B, AATF, CROCC, ANO10, MRPL3, ICMT, FARSA, RAB29, RAB18, TRAPPC1, RALGAPA1, ATAD3B, ATP6V0A2, SHMT1, RAPGEF2, ATP9A, NOL6, SPINT1, PIP5K1C, NXF1, SGPL1, CLPP, ELAVL2, NOP58, SDF2L1, ZC3HC1, SNTB2, SMC5, PROCR, TM9SF4, SAMM50, THEM6, ATP13A2

Column: ao4c05039_si_001.pdf-16-RCCD1
Genes (89): TECPR2, SMARCA1, HYOU1, GANAB, BAZ1A, RAB11FIP5, NOA1, SVIL, ABAT, PHF1, TRAPPC5, NEFM, DDX41, RABEP2, SYT6, WDR41, NEFL, IMPDH1, TRIP11, HGH1, MPHOSPH8, USP22, LRP4, HDAC6, RETREG3, TGM2, MXRA7, SELENOI, RMI2, MRPS24, DNAJB2, STAM2, WNT3, MRI1, PARS2, RAB2B, ISG15, RAB12, CRYAB, CMAS, FADS1, SPARCL1, CLPTM1L, CNPY3, HSPB8, TTC9C, PLXNA2, GOPC, PTDSS1, NARS1, RCN1, TUSC3, IBA57, MYCBP2, MRPL52, AP1M2, CAMK4, RAB11FIP1, SLC12A9, GNB2, CTNNA2, INTS5, IGF1R, STAM, CHMP2A, MINDY3, PREB, HMGXB4, MTCL1, FIBP, GPN3, MPRIP, QPCTL, RCC1L, EXOSC6, PDHA1, FLOT1, ACADM, ATAD3A, PQBP1, UTP20, NOTCH1, CRELD1, UBXN4, MRPL16, RAP2B, POGLUT2, MAP4K3, TACC2

Column: ao4c05039_si_001.pdf-17-FCGBP
Genes (93): TMED2, DMXL1, VPS18, GAP43, APBB1, AKAP7, TBCC, PCDHGB6, AP1B1, CCDC92, MTX2, DIS3L2, RP2, TFB1M, IGSF3, UBR3, SLC43A2, NUBP1, MRPL49, COG6, ALG5, PACSIN1, ROMO1, ECE1, CDC23, COG5, ACADVL, ACOX1, GPT2, NDC80, RAP2A, MTTP, ITSN1, SMPD4, TMX2, INCENP, ISOC2, NUMB, BOD1L1, ARHGEF11, URB2, IARS2, DNPH1, CAPG, PUS1, SUOX, OBSL1, PES1, RPL22L1, GABARAPL1, GSTZ1, FBN1, ZNRD2, RFC1, GOLIM4, TMEM87A, TRIAP1, FNDC3A, NPTX2, TEX10, HSD17B8, AP1M1, ANAPC5, TDP1, RAB9A, MARK1, CTTNBP2, UTP15, SLC33A2, HSDL1, STRN, RAB3B, TMEM161A, AASS, CISD2, PEX14, PTPN1, MFN2, NDUFA11, KIDINS220, POGLUT3, BCAS2, PITHD1, INA, DDX27, HECTD4, SRSF4, NAGLU, MFF, COASY, NCAN, NCEH1, ALDH4A1

Column: ao4c05039_si_001.pdf-18-LNP
Genes (89): SLC25A17, RAB2A, UGT8, TPP1, ICA1L, ETV6, UQCRC2, MAPK3, HTATIP2, PDIA6, MAN2A1, ZNF830, MTCH1, DNAJB4, NAPA, PDF, GLUL, RNASEH2A, COA1, VAPA, DERL1, NSD2, RALB, CELF2, NELFE, NVL, LZIC, CST3, LAMB2, GDI2, SRSF5, EPN1, SACM1L, LARP7, SARDH, DHX38, COPS9, GTPBP4, NUDT2, MTHFD1L, PURB, SRPRB, LIN7A, LYPLAL1, SLIT1, HACL2, LMNA, VPS52, CALB2, MRPL50, ATP6V1D, UBR1, DDX56, CCS, CFL2, MID1, AP1G1, SCO1, NIPBL, PRKCA, RDH13, NR2F6, CISD1, PPP1R9B, BCAN, GDA, STRIP1, ME2, WIZ, LLGL2, VARS2, MEN1, SMAD4, ARHGEF2, FAM124A, NECTIN1, LRPAP1, C1orf122, PWP2, PARN, VPS26B, PPM1H, CADM4, POLDIP2, TMEM214, UTP6, PTN, PINX1, RAB6B

Column: ao4c05039_si_001.pdf-19-STK38
Genes (87): ENPP4, SMG5, HCCS, SLC25A24, PNPO, LAMB1, LRRC8A, CHEK2, RAD18, COG2, TMEM14C, TRNT1, CHKB, DTNBP1, EIF4EBP1, POLB, ARFGEF1, EHBP1, FAM234A, KIF3B, MGME1, RHOT1, CALU, LAMTOR5, CLN5, SLC25A12, PHB1, XPNPEP3, MTM1, HEATR5A, HPX, PLEC, AKT1, NHP2, PPP2R2D, MRPS7, ARRB2, NNT, MORC3, SLC35F2, SELENOO, HMGCS2, QDPR, SYT7, MSI2, RETSAT, MICAL1, NUP88, IP6K1, GALC, DPP7, CD55, HOOK3, CD200, SHROOM2, VWA5A, FLT1, RAMAC, CAMSAP3, SNX27, CDC50A, SLC5A3, ATP6V1F, TMEM35A, FUNDC2, NPLOC4, PPA2, IQGAP2, TUFM, MAPK8IP3, GNA13, WNK1, PPP2R5A, MRPL20, PTS, FZD3, PPP4C, WDR36, SLC6A6, TMED9, NSF, AGR2, CDC16, SERPINH1, ASAP1, SIRT3, GNPDA1

Column: ao4c05039_si_001.pdf-20-MAP1LC3A
Genes (92): SEL1L, GOLGB1, GTF2H4, NUDT4, CD59, CRB2, PTGFRN, ATP6V0D1, GSTA4, PIGS, SDK2, NOL11, F8A1, ME3, VPS13A, SHTN1, TOP2B, GOSR1, GIT2, DVL2, MEX3A, RARS2, TBCD, BABAM2, ELOB, TAGLN3, ATP1B2, XPOT, DDOST, EPB41L1, STK39, NAXD, EFNB1, OSGEP, AUH, HAUS8, NIT1, SCAMP2, EXOG, PAXBP1, ADPRS, NGLY1, IRF3, DECR1, MRPL19, RBM45, SRR, OSTF1, VTI1B, RIPOR2, EPHB2, GATAD2B, PTPN2, SCLY, MRPL4, SCRIB, EMG1, MT-ATP6, SORBS2, SEC16A, CTSZ, ANKRD50, ECH1, TECPR1, GNAQ, RIOK2, HDDC3, ESYT1, WDR43, PAK1IP1, SSR4, SDR39U1, NLGN3, QPRT, GAK, HDHD3, RPS6KA3, IDH3G, RAE1, DHPS, WASF3, TRIM26, TTYH3, TIMMDC1, RFX3, RBM15, TRAF6, WRAP53, RAB21, OGDH, BAIAP2, CHMP6

Column: ao4c05039_si_001.pdf-21-SSU72
Genes (94): MAGED4, TMX3, AKTIP, VDAC2, HEBP2, MMUT, SUMF2, CEPT1, RBM12B, TRRAP, FLYWCH2, AGRN, KIFBP, DYRK1A, SNAP25, PLPP6, SYNGR1, HLTF, NOP2, NDUFA6, DOCK1, VPS16, SLC5A6, CHN1, PRUNE1, LAMTOR4, FASTKD5, HSP90B1, AKAP13, CHCHD4, MACROH2A1, STX1B, ANKS1A, MRPS26, TGFBRAP1, SYVN1, MRPS18A, MRE11, ACO2, NIPSNAP3A, CDK18, APOO, GFER, UBAP1, CEP170, PACS1, VPS50, DIRAS2, SYN1, ERCC6L, RASA1, ALDH3A2, DAXX, VPS53, MYO5A, IRS2, BCKDHA, ANKRD44, QSOX2, RAB3C, TNR, COMMD5, DERA, PLBD2, NT5DC3, TMED8, TMED4, CADPS, MRPL14, FADD, MICOS13, PEX19, B3GLCT, CPS1, ROCK1, TSPYL1, SNTB1, MCU, BLVRB, ZFYVE21, STX8, ARL6IP5, MRRF, GAA, PRKAR1B, TNRC6B, TOR1A, LRPPRC, WNK2, PCM1, TUSC2, SPR, SPAG5, TRAF2

Column: ao4c05039_si_001.pdf-22-DCAF13
Genes (90): MIOS, COMTD1, ACOT8, INPP5K, APPL2, HDDC2, GEMIN2, SIAE, PPP1R7, RBM3, XIAP, OSBPL1A, HEATR3, SKIC2, FAF2, DDX21, TBC1D24, MRM1, KLC2, POP1, SYPL1, FUCA2, WDR3, PLPPR1, GTF3C1, WRNIP1, FOXO1, GLIPR2, STX1A, PI4KA, ATL3, DIP2B, TBC1D4, SRGAP3, SIRT2, EXOSC10, MICAL3, DIPK2A, GNG3, NOC4L, SLTM, C1QBP, NUP188, MFN1, KRR1, FN3KRP, UBTF, EPCAM, NAA30, RALGAPB, BET1L, MAP1A, DOCK7, DLG1, FBXO7, TJAP1, GNAO1, TPR, TANC2, NELL2, RPF2, INTS11, MAPRE3, DUSP3, CD47, PACSIN3, SMAP1, WFS1, GMPR2, DKK3, ATP5MG, DDX52, DNAJC21, LZTFL1, BCKDHB, RPN1, MAN2C1, PTDSS2, BSN, NFYC, PPP3CB, GRK2, ENOPH1, PCYOX1, CCDC88A, PKN1, DAP3, SLC30A7, SLC4A4, MTMR2

Column: ao4c05039_si_001.pdf-23-SMCR7L
Genes (92): GSTM3, KIF5A, CADM3, CNNM3, TOMM70, PGAP1, HGD, PLOD1, ATP2A2, ZNF622, DRG2, NUDT16, SLIRP, VPS35L, MYO18A, ANK3, UHRF2, ANKFY1, HSD17B10, ZWILCH, PTGES2, EHD4, GRB10, ATL2, MVB12A, NCALD, MRPL48, ZNF512, MGA, ATXN3, CMIP, GPA33, EXOC6B, DUS2, CYP20A1, PYGL, ATP6AP1, CXorf38, TSSK4, PRKAR2A, ENO2, SLC38A1, NEO1, MDH2, AP2S1, HIBCH, ERCC4, INPP4A, PAM, MRAS, GOT2, NSUN5, CRYZ, CBX5, RNASEH1, ARSA, TIMM50, PPM1B, FASTKD2, MCCC2, GNG12, FAH, PPCS, GIPC1, UEVLD, PHPT1, GM2A, BMERB1, MRM3, ACAD9, TBL2, ECHS1, CDH1, HGS, NFS1, PMPCB, PC, VGF, GLRX, PLTP, NRP2, DDX39B, FRG1, SNAP91, AMPH, TAF10, NAA16, CCDC50, ATP2B1, COX5B, TPPP3, PGAM5

Column: ao4c05039_si_001.pdf-24-RAD21
Genes (89): TOP2A, APMAP, BUB1, MGST3, GIPC2, FNTA, RELCH, VAMP7, ATP2C1, PPIP5K2, LTV1, CNPY4, GPATCH4, WDFY1, INTS4, AGAP1, ATP5PO, CNOT2, CHMP2B, SIRPA, RSF1, KIAA1217, SRSF7, MMP15, ACSL5, PITRM1, PDCL, DPCD, HTRA3, OLFM2, NIF3L1, IDS, SLC27A4, ABHD16A, NBEA, KATNA1, RAB3A, UBQLN1, SNRPE, MEST, POLE3, PPP1CB, CRTAC1, RDH14, RIOK1, P4HB, NUP62, ARL8B, PLXNB1, SUCLG2, PALD1, NOCT, CTBS, WDR74, NUP37, CEND1, EFHD2, LMAN2, ALDH16A1, KYAT3, POR, DNAJC13, STUB1, GPNMB, DLST, SMG1, ERLEC1, RANBP2, CYRIA, NDUFB10, FLOT2, PNO1, RCOR1, CAAP1, POLR3D, GNAZ, HIF1AN, CACNA2D1, SF3B5, IGBP1, KATNAL1, ACSS3, CD99, NHLRC2, GPX1, CAPN2, SCP2, AFP, SV2A

Column: ao4c05039_si_001.pdf-25-hCG_1999928
Genes (91): ACTR5, AGPAT5, CAPN5, PRKAA2, BAG3, UBXN6, CNRIP1, ATRX, YLPM1, GFM1, ZMYM2, CFAP20, GBF1, INF2, DKC1, PELP1, BRCC3, TDP2, HADH, CKAP2, IAH1, GNAI3, BAG2, MRPL44, SEC24A, AMFR, TAF5, EIF2D, MED23, CGGBP1, B3GNT7, HAUS6, GLS, PRKAB2, KIAA0513, MRPL27, CNTFR, ARL6, PIP4K2A, GEMIN6, ZC3H14, GFUS, AAMDC, AFG2B, TTC27, ATP1A2, PBRM1, GNPDA2, UBE2G1, PGS1, RAC3, ARHGEF18, RAP1GDS1, TBC1D15, DENND4C, GMPPA, AMPD2, ASPM, RAB43, SNX3, SMARCB1, ABCF3, PCYT1A, DNAJC6, BOP1, LANCL2, LGMN, MASTL, NTHL1, MRPL24, TRIM36, RAF1, RPS6KB1, TPD52L1, AKAP17A, CDC42BPB, TBC1D10B, PHACTR4, CAMSAP2, NIPSNAP2, ASMTL, RNF114, ATP1A1, ZMPSTE24, UBE2G2, SLC16A1, ASPSCR1, OSBPL11, KIAA0930, NHERF1, TRA2A

Column: ao4c05039_si_001.pdf-26-PTRHD1
Genes (90): FHL1, CFDP1, TIMM8B, NSD1, ZC3H7A, INTS7, NSL1, LAMTOR1, ISOC1, DOLK, COQ7, TRMT10C, FABP6, CEP41, PDE4DIP, SETD2, OPCML, TSPAN8, PAK5, PLD3, IDH2, PDIA5, TWF1, SPTBN1, MTHFD2, INTS6, NEU1, DCTN5, FLNC, RB1, TACO1, CAMKV, TIMM9, MYL6B, ZNF462, PMVK, BSDC1, OXSM, MIS18BP1, GSTO1, MT-ND1, SNX33, RPAP1, C12orf57, PUM3, ZNF318, RICTOR, FAHD1, PANK4, PBXIP1, ERMP1, AP1G2, CPNE1, ALG6, MTCH2, ABCB8, GPKOW, CLCA1, ISCU, CC2D1B, ZNF121, BRIX1, CUL2, SLC25A22, KCTD5, DDX47, STAT1, TM9SF3, PPP2R5D, HIP1, HMG20A, STK4, ZNF512B, LRRC59, CMTR1, ACSF2, TCEAL4, SNX30, ARRB1, PCCA, CSTF2, RAB33A, NSA2, TUT1, ELP3, GDF10, PPIL2, ALKBH5, IGSF21, DDX39A

Column: ao4c05039_si_001.pdf-27-PDXP
Genes (88): SRSF6, MKRN2, CHML, EDC3, HADHA, CHMP4B, COIL, SLC44A2, RHOB, ASRGL1, CPLX2, PRKAG1, GNL2, TTYH1, VLDLR, POLR1B, PRKDC, RYBP, DPY19L1, CCDC25, PDIA3, GAN, TOR1AIP1, FTL, MAP7D1, GRWD1, CRACD, TRAPPC8, CPT1C, ECSIT, COQ9, ATP6V1C1, DDX24, FTH1, SEC61A2, ATG12, RSBN1, PICALM, CD276, ABHD10, QSER1, KCTD14, RBSN, WWP2, CPSF2, LMNB2, AIFM1, SRPRA, SS18L1, ACBD3, METTL1, PTK7, GLYR1, EXTL2, LRSAM1, ARIH1, SEC61A1, KEAP1, APOA4, RAB11B, LARGE2, TFCP2, ATF7IP, NUDT19, TBCE, MRPS6, CLTC, RAB10, RNMT, DOCK4, FAM171A2, HOMER1, DCLK1, AKAP1, NCKIPSD, PTPRG, FAM114A2, TRIP10, YTHDC2, ASPH, LRRFIP2, AFDN, ARFGAP1, FECH, PFKFB2, RIGI, CARS1, DBNL

Column: ao4c05039_si_001.pdf-28-USP48
Genes (90): SPECC1, UBA3, MMP25, TMEM70, STAG2, POLR1G, DCP1A, PSMF1, TSLIG3A, MCM4, BCL7B, ITGAV, DHX57, UTP25, ATP6V0D2, HIGD2A, GFAP, NRP1, UBE2L6, EIF1AD, RBM26, VAC14, ISYNA1, PTPN13, PLXNA4, HAT1, MRPL28, OCRL, MRPS10, FUCA1, YARS2, UBR4, PRKD2, DLAT, KDM3A, PGLS, MTMR6, UBL4A, DCTN4, WDFY3, PROM1, RIMOC1, TCF25, SMG8, TOE1, PCYT1B, UBE2O, DDA1, NUP54, RFTN1, ZGPAT, PTCD3, TFPI2, NDUFB11, RALGPS2, NAT14, SETDB1, DNPEP, PLEKHG3, ALDH1B1, LRRC57, INTS3, TRAPPC11, KCTD12, SH3GLB2, LBH, ATP1A3, AKAP8, GAMT, TBCB, WDR75, ALDH1A1, MAP7, TRMT1L, KPNA6, ARMC1, GABPA, DLD, GTF3C2, SNX18, COLGALT2, RAB34, PRCP, MTURN, PDXK, PGM2L1, DMAP1, DECR2, ZSCAN10, SMARCD2

Column: ao4c05039_si_001.pdf-29-PDPK1_PDPK
Genes (91): TCP11L1, TJP1, POLRMT, ACO1, POLG2, SMCHD1, HEATR5B, ACTL6B, AFG2A, CPSF4, SEMA3B, EMC7, L1TD1, PASK, HACD3, ME1, ARPC1A, APRT, LARS1, COL6A2, FXN, PMM1, SBNO1, CUL5, IVD, HDGFL3, FLVCR1, SEH1L, CNOT9, TIGAR, RCN2, ZNF706, WNK3, SMG6, SRP68, CUL4B, PODXL2, NACAD, MLST8, CORO1A, GTF3C4, DSP, OSTC, IDUA, ZC2HC1A, GOT1, DUSP23, MOV10, LIN7C, NUP133, COX17, BCAT2, CPOX, VAPB, LARS2, CHMP1B, ITGB8, MYO1E, GLG1, BCL9L, SPCS3, SIX4, CAP2, PNKP, SMAD2, POLR3A, ITIH4, IRF2BP1, EXOC2, SLC23A2, TMEM63B, SKIC3, SPAG9, DRAP1, SLC25A6, ABHD17B, TELO2, XPNPEP1, MRPS2, NUDT12, PPP6R1, DBR1, THSD7A, FHOD1, SH3GL3, PLPPR2, SLC44A1, MRPL39, CHKA, ZNF787, GRM3

Column: ao4c05039_si_001.pdf-30-SYMPK
Genes (92): KSR1, ARID2, TMEM165, NOP53, ANXA7, LAP3, MAP2K3, CENPV, ANKZF1, ARL8A, LY6H, PSMD9, VANGL2, TMPO, TRIM27, POLR2K, CAMKK2, ANXA3, TFB2M, USP47, PRPF38A, TBC1D17, COPS7A, ARMC9, SPC24, TRIP6, AKR7A2, GCN1, NOP10, VCPIP1, PUS3, LTN1, APPL1, TMOD2, TAMM41, ATP6V1H, VPS36, SNU13, GPN1, DOCK3, SNX4, MRPL15, HINT3, CD81, LAMC1, PGP, CSTF2T, LMNB1, MTCL3, ALG8, PLK1, PFDN6, FH, DIS3, RAB3D, RTTN, UFSP2, PHRF1, HMOX2, NUCKS1, COX4I1, PTPN23, TMX1, EIF2AK4, AARS1, FDX2, ADAM10, CTBP2, ARFIP2, CHGB, ABCB7, GRHPR, DHX30, ARMCX3, DLK1, TTI1, UROS, CLCA4, TRIM32, AP2A1, NOP16, LARP1, SKA1, RNASEH2C, KBTBD11, PLCD1, MRPS18B, ZNF732, MIX23, ZNF106, BKGD, NAE1

Column: ao4c05039_si_001.pdf-31-LARP4B
Genes (90): ZMYND8, ATXN2, LYN, ARL5A, IKBKB, ZCCHC3, ATP5MK, FXR2, SRGAP2, FAM120B, WNT7A, SLC39A14, RAB15, DIRAS1, TRIM46, TRABD, PNN, SLC25A1, TTF2, WDR91, PALM, TCEA1, BCR, HNRNPH3, ARID3A, RPRD1B, PITPNC1, NCLN, SEC24B, PLXNC1, FN3K, NOL9, UTP4, MRS2, S100A6, PGM3, COG3, INPP5F, PGK2, GPM6B, ATAT1, NCOA5, ETFDH, IARS1, VPS13C, AP2A2, RABGGTB, MARK2, DNAJA1, PTGR1, BLOC1S2, FNBP1L, CANX, AP3D1, CORO2A, DPH5, HDAC1, TRAPPC4, LCMT1, VPS33A, DMXL2, KNOP1, AKAP8L, CDK13, MSI1, EGLN1, UTP11, ALG1, MRC2, TTR, EHMT2, MED28, AGPS, TRIP12, RTN4IP1, COA7, SCPEP1, COA3, SPCS2, DPH6, FSD1, DCTPP1, RAB22A, CTNNBL1, CHAMP1, EFNB2, CARM1, MCAM, LLGL1, RABAC1
